Paper: PMC12658178
Source: Rummagene, which extracts columns of genes from supplementary tables. Genes are given as human symbols even where the study used another organism, and not in the table's order.

Column: 41598_2025_26165_MOESM1_ESM.xlsx-Sheet1-Lactylation_related_genes_from_previous_research
Genes (1367): AAK1 AARS2 ABCG8 ABRACL ACAD9 ACADM ACAP1 ACAT1 ACAT2 ACIN1 ACTB ACTG1 ACTR3 ADAMTS13 ADAR ADGRE5 ADNP ADRM1 AGK AHNAK AHSA1 AIFM1 AKAP13 AKIRIN1 AKR1D1 ALB ALDH1A1 ALDH4A1 ALDH6A1 ALDOA ALDOB ALG13 ALOX5AP ALYREF AMD1 ANAPC16 ANKRD12 ANKRD28 ANP32B ANP32E ANXA1 ANXA6 ANXA7 AP2M1 APRT ARF1 ARF6 ARGLU1 ARHGDIA ARHGDIB ARHGEF1 ARID1A ARID3A ARID3B ARID4B ARID5A ARID5B ARL4A ARL4C ARL6IP1 ARL6IP5 ARPC1B ARPC2 ARPC3 ARPC4 ARPC5 ARPP19 ASF1B ATAD3A ATP1B3 ATP5F1A ATP5F1B ATP5F1C ATP5F1E ATP5MC2 ATP5MC3 ATP5MF ATP5MG ATP5PB ATP5PD ATP5PO ATP6V0E1 ATP6V1G1 ATPAF2 AURKB B2M B3GALNT2 B4GAT1 BANF1 BAX BAZ1A BCAS2 BCLAF1 BCS1L BIRC3 BIRC5 BLOC1S2 BOLA2 BRD4 BRK1 BTF3 BTG1 BTG2 BTG3 BUB3 BUD31 BZW1 BZW2 C11orf58 C12orf75 C19orf53 C1QBP C9orf78 CA5A CACYBP CALD1 CALM1 CALM2 CALM3 CALML5 CALR CAMLG CAP1 CAPZA1 CAPZB CARD16 CARS2 CASP4 CAV3 CBLIF CBR1 CBX3 CBX5 CCDC59 CCDC85B CCL5 CCNA2 CCNB2 CCND3 CCNH CCNI CCT2 CCT3 CCT4 CCT5 CCT6A CCT7 CCT8 CD2 CD247 CD2BP2 CD37 CD3D CD3E CD3G CD44 CD46 CD47 CD48 CD52 CD53 CD69 CD7 CD74 CD83 CD99 CDAN1 CDC37 CDC42 CDC42SE2 CDC5L CDCA5 CDK1 CDKN3 CDT1 CDV3 CDYL CEBPZ CELF2 CENPF CENPM CENPU CFDP1 CFH CFI CFL1 CHCHD10 CHCHD2 CHD1 CHD4 CHEK2 CHERP CHMP1B CHORDC1 CIAO2B CIB1 CIRBP CKLF CKS2 CLDN3 CLDN4 CLDND1 CLEC2B CLEC2D CLIC1 CLK1 CLPB CLSPN CMPK1 CMTM6 CNBP CNN2 CNN3 CNOT6L COA8 COG8 COL4A1 COMMD6 COMMD7 COPS4 COQ2 COQ4 COQ8A COQ9 CORO1A CORO1B COTL1 COX10 COX14 COX15 COX16 COX20 COX4I1 COX5A COX6A2 COX6B1 COX6C COX7A2L COX7C COX8A COXFA4 COXFA4L3 CPT2 CRABP2 CREM CRIP1 CRPPA CSNK1A1 CSRNP1 CSRP1 CSRP2 CST7 CTSC CWC15 CXCR4 CYC1 CYCS CYP27A1 CYRIB CYTIP DAG1 DARS2 DBI DBNL DCTN3 DDIT4 DDX17 DDX18 DDX21 DDX24 DDX27 DDX39A DDX39B DDX3X DDX41 DDX42 DDX46 DDX5 DDX6 DECR1 DEK DERL3 DFFA DGUOK DHFR DHRS7 DHX16 DHX36 DHX9 DLD DNAJA1 DNAJB6 DNAJC19 DNAJC8 DNAJC9 DNM1L DNTTIP2 DOK2 DRAP1 DTYMK DUSP2 DUSP4 DUT DYNLL1 EAF1 EARS2 ECH1 ECHDC1 ECHS1 EDF1 EEF1A1 EEF1B2 EEF1G EEF2 EHMT2 EID1 EIF1 EIF1AX EIF1B EIF2S2 EIF3A EIF3D EIF3E EIF3F EIF3G EIF3H EIF3I EIF3J EIF3K EIF3L EIF3M EIF4A1 EIF4A3 EIF4B EIF4G1 EIF4G2 EIF4H EIF5 EIF5A ELF1 ELF3 ELOC ELOVL5 EMG1 EML4 ENO1 ENSA ENY2 EP300 ERH ETF1 EVI2A EVL EWSR1 EZR FABP1 FABP5 FAM177A1 FAM50A FARS2 FASTKD2 FAU FBL FBXL4 FDX2 FKBP11 FKBP1A FKBP2 FKBP3 FKBP4 FKRP FKTN FLI1 FLYWCH2 FMNL1 FNBP1 FOSL2 FOXP1 FOXRED1 FUBP1 FUS FXYD3 FXYD5 FYB1 FYN G3BP2 G6PD GAA GABARAPL1 GAPDH GATA1 GATA2 GATAD2A GATAD2B GBP2 GDI2 GFAP GFM1 GFM2 GHITM GIGYF2 GLIPR1 GLRX3 GMFG GNAI2 GOT2 GPBP1 GPR183 GPSM3 GSPT1 GSTK1 GTF2B GTF2F1 GTF2I GTF3A GTF3C6 GTPBP3 GTSE1 GUK1 GYPC GYS2 GZMA H1-2 H1-3 H1-5 H2AJ H2AX H2AZ1 H2AZ2 H2BC12 H2BC13 H2BC14 H2BC15 H2BC17 H2BC18 H2BC21 H2BC26 H2BC3 H2BC5 H2BC9 H3-3A H3-3B H3C1 H3C15 H4C1 H4C3 HBB HCFC1 HCLS1 HCST HDAC1 HDAC2 HDAC3 HDGF HDGFL2 HERPUD1 HEXIM1 HIBCH HIGD2A HINT1 HLA-A HLA-B HLA-C HLA-DMA HLA-DPA1 HLA-DPB1 HLA-DQA1 HLA-DQB1 HLA-DRA HLA-DRB1 HLA-DRB5 HLA-E HLA-F HLTF HMGA1 HMGB1 HMGB2 HMGCL HMGCS2 HMGN1 HMGN2 HMGN3 HMGN4 HMOX1 HNRNPA0 HNRNPA1 HNRNPA2B1 HNRNPA3 HNRNPAB HNRNPC HNRNPD HNRNPDL HNRNPF HNRNPH1 HNRNPH3 HNRNPK HNRNPL HNRNPM HNRNPR HNRNPU HNRNPUL1 HPDL HS6ST2 HSD17B10 HSDL2 HSP90AB1 HSP90B1 HSPA1B HSPA4 HSPA8 HSPA9 HSPB1 HSPD1 HSPE1 HTRA2 IARS2 ICAM3 ID1 ID2 IDH2 IDI1 IDS IER2 IFI16 IFI27 IFITM2 IFT56 IK IKZF1 IL2RG IL32 IL7R ILF2 ILF3 INPP5K IRAK1 IRF1 IRF2BP2 ISCA1 ISCU ISG20 ITGAE ITGB2 ITM2A ITM2B ITM2C JAK1 JAK2 JCHAIN JMJD1C JMJD6 JPT1 JPT2 JUN JUNB KARS1 KCNN4 KHDRBS1 KHSRP KIF23 KIF2C KIF5B KLF1 KLF6 KLRB1 KMT2E KPNA2 KRT1 KRT10 KRT19 KRT8 KY LAMTOR5 LAP3 LAPTM5 LARGE1 LCK LCP1 LDHA LDHAL6A LDHAL6B LDHB LDHD LEMD3 LEPROTL1 LETM1 LGALS1 LGALS3 LGALS4 LIAS LIMD2 LIMS1 LIPA LIPT1 LIPT2 LITAF LMNB1 LONP1 LPIN1 LRPPRC LRRFIP1 LSM1 LSM14A LSM2 LSM3 LSM4 LSM5 LSM7 LSP1 LTAP1 LTB LY6E LYAR LYRM4 LYRM7 LYST M6PR MACROH2A1 MAD2L1 MAF1 MAGOH MAGOHB MAP1LC3B MAP2K4 MAPK1IP1L MAPRE1 MARCKSL1 MBD2 MBNL1 MBP MCL1 MDC1 MDH1 MDH2 MEAF6 MECP2 MECR MED10 MED4 METTL9 MICOS13 MIPEP MKI67 MLIP MNDA MOB1A MOB4 MORF4L1 MPC1 MPC2 MPHOSPH6 MPL MPV17 MRFAP1 MRPL12 MRPL18 MRPL20 MRPL3 MRPL33 MRPL44 MRPL47 MRPL9 MRPS14 MRPS16 MRPS2 MRPS22 MRPS28 MRPS34 MRPS6 MRPS7 MSN MT-ATP6 MT-CO1 MT-CO2 MT-ND1 MT-ND2 MT-ND3 MT-ND4 MT-ND5 MT-ND6 MTA1 MTA2 MTDH MTFMT MTHFD1 MTHFD2 MTO1 MTPN MTRFR MVK MYADM MYBL2 MYC MYH13 MYL12A MYL12B MYL6 MZB1 MZT2A NAA50 NACA NAP1L1 NAP1L4 NARS2 NASP NAXD NAXE NCAPG NCDN NCOR2 NDUFA1 NDUFA10 NDUFA11 NDUFA12 NDUFA13 NDUFA2 NDUFA6 NDUFA8 NDUFA9 NDUFAB1 NDUFAF1 NDUFAF2 NDUFAF3 NDUFAF4 NDUFAF5 NDUFAF6 NDUFAF8 NDUFB10 NDUFB11 NDUFB3 NDUFB7 NDUFB8 NDUFB9 NDUFC2 NDUFS1 NDUFS2 NDUFS3 NDUFS4 NDUFS5 NDUFS6 NDUFS7 NDUFS8 NDUFV1 NDUFV2 NEDD8 NEFL NFE2L2 NFS1 NFU1 NGLY1 NHLRC2 NHP2 NKG7 NOC3L NOL7 NOLC1 NONO NOP10 NOP2 NOP53 NOP56 NOP58 NPM1 NR1H2 NR3C1 NR4A2 NSA2 NSD3 NSUN2 NSUN3 NUBPL NUCKS1 NUCLEOLIN NUDC NUDT1 NUDT21 NUDT5 NUF2 NUP133 NUP50 NUSAP1 NXT1 OAZ1 OCIAD2 OCRL ODC1 OGDH OLA1 OST4 OSTF1 PA2G4 PABPC1 PABPN1 PAIP2 PAK2 PAPOLA PARK7 PARP1 PAXX PBXIP1 PC PCBP1 PCBP2 PCLAF PCMT1 PCNA PCNP PDAP1 PDCD4 PDCD6 PDCL3 PDHA1 PDHX PDIA3 PDLIM1 PDP1 PDSS1 PDSS2 PEBP1 PES1 PET100 PET117 PFDN2 PFDN5 PFKM PFKP PFN1 PGAM1 PGK1 PHB2 PHC3 PHF19 PHF20 PHF5A PHF6 PHGR1 PHKG2 PHLDA1 PIEZO1 PIGA PIK3CG PIK3IP1 PIM3 PITRM1 PKM PLA2G6 PLAAT4 PLEC PLIN2 PLP2 PLPBP PMAIP1 PMPCB PNPLA2 PNPLA8 PNPO PNPT1 PNRC1 POLDIP3 POLG POLG2 POLR1D POLR1F POLR1H POLR2G POLR2K POLR3GL POLRMT POMGNT1 POMGNT2 POMK POMP POMT1 POMT2 PPA1 PPCS PPHLN1 PPIA PPIG PPIL4 PPM1G PPP1CA PPP1CB PPP1CC PPP1R12A PPP1R18 PPP1R2 PPP1R2B PPP2CA PPP2R5C PRAM1 PRCC PRDX1 PRDX2 PRDX4 PRELID1 PRKAR1A PRKDC PRMT1 PRORP PRPF38B PRPF40A PRPF6 PRRC2C PSAP PSIP1 PSMA1 PSMA2 PSMA3 PSMA4 PSMA5 PSMA7 PSMB1 PSMB2 PSMB3 PSMB4 PSMB6 PSMB7 PSMB8 PSMB9 PSMC1 PSMC5 PSMD13 PSMD4 PSMD7 PSMD8 PSME1 PSME2 PSME3IP1 PTBP1 PTGES3 PTMA PTP4A2 PTPRC PTTG1 PUF60 PUS1 PYGL PYURF RAB5C RAB5IF RAC2 RACGAP1 RACK1 RALYL RAN RANBP1 RANBP2 RAP1A RARS1 RARS2 RB1 RBM10 RBM14 RBM17 RBM25 RBM3 RBM39 RBM8A RBMX RBPJ RBX1 RCC2 RECQL REL RFC1 RFC4 RGCC RGS1 RGS10 RGS2 RHAG RHBDD2 RHCE RHD RHOA RHOG RHOH RILPL2 RIMS1 RMND1 RNASEH1 RNF213 RNF7 RNPS1 ROCK1 RORA RPA1 RPA3 RPL10 RPL10A RPL11 RPL12 RPL13 RPL13A RPL14 RPL15 RPL17 RPL18 RPL18A RPL19 RPL21 RPL22 RPL23 RPL23A RPL24 RPL26 RPL27 RPL27A RPL28 RPL29 RPL3 RPL30 RPL31 RPL32 RPL34 RPL35 RPL35A RPL36A RPL36AL RPL37 RPL37A RPL38 RPL39 RPL4 RPL41 RPL5 RPL6 RPL7 RPL7A RPL7L1 RPL8 RPL9 RPLP0 RPLP1 RPLP2 RPS10 RPS11 RPS12 RPS13 RPS14 RPS15A RPS16 RPS17 RPS18 RPS19 RPS2 RPS20 RPS21 RPS23 RPS24 RPS25 RPS26 RPS27 RPS27A RPS28 RPS29 RPS3 RPS3A RPS4X RPS4Y1 RPS5 RPS6 RPS7 RPS8 RPS9 RPSA RRBP1 RRM2 RRM2B RRP1B RSL1D1 RSL24D1 RSRC2 RTF2 RTRAF RUNX3 RWDD1 RXYLT1 S100A11 S100A4 S100A6 SAFB SAMSN1 SAP18 SARAF SARNP SATB1 SCAF11 SCO1 SCO2 SDC1 SDCBP SDHA SDHB SEC11A SEC11C SELENOK SELENOT SERAC1 SERBP1 SERPINB9 SET SF1 SF3A1 SF3B1 SF3B2 SF3B6 SFPQ SFXN4 SH2D2A SH3BGRL SH3BGRL3 SH3GL1 SH3KBP1 SHCBP1 SIL1 SIRT1 SIRT2 SIRT3 SIVA1 SKP1 SLBP SLC13A3 SLC16A1 SLC16A3 SLC16A7 SLC16A8 SLC19A1 SLC19A3 SLC25A10 SLC25A12 SLC25A13 SLC25A19 SLC25A26 SLC25A3 SLC25A4 SLC25A42 SLC25A5 SLC25A6 SLC2A1 SLC2A3 SLC38A1 SLC39A8 SLC4A1 SLC5A12 SLC5A8 SLC7A7 SLTM SMAP2 SMARCA5 SMARCC1 SMARCC2 SMC2 SMC3 SMC4 SNRPA1 SNRPB SNRPB2 SNRPC SNRPD1 SNRPD2 SNRPE SNRPF SNRPG SNU13 SNW1 SNX3 SNX9 SOD1 SON SPC25 SPOCK2 SPP1 SPR SQOR SRGN SRP14 SRP19 SRP9 SRRM1 SRRM2 SRSF11 SRSF2 SRSF3 SRSF5 SRSF7 SS18L2 SSB SSBP1 SSR3 SSR4 SSU72 ST13 STAT2 STAT4 STC1 STIP1 STK17A STK17B STK4 STMN1 STRAP SUB1 SUCLG1 SUMO1 SUMO2 SUMO3 SUPT4H1 SURF1 SURF4 SYAP1 SYF2 SYNE2 SYNJ1 TACO1 TAGLN2 TALDO1 TANGO2 TANK TAP1 TARS2 TAX1BP1 TBCA TBCB TCEA1 TCIRG1 TCOF1 TCP1 TERF2 TERF2IP TET2 TFF3 THOC2 THRAP3 THUMPD1 TIMM22 TIMM50 TIMMDC1 TK1 TK2 TKT TMA7 TMEM123 TMEM126B TMEM14B TMEM50A TMEM70 TMPO TMSB10 TMSB4X TNFAIP3 TNFRSF1B TOMM20 TOMM22 TOMM7 TOP1 TOP2A TOP2B TP53 TPI1 TPK1 TPM3 TPM4 TPR TPT1 TPX2 TRAPPC1 TRAPPC12 TRIB1 TRIM28 TRIR TRMT10C TRMT112 TRMT5 TRMU TSFM TSPYL1 TSSC4 TUBA1A TUBA1B TUBA4A TUBB TUBB4B TUFM TWNK TXN2 TYMS U2AF2 U2SURP UBA52 UBE2B UBE2C UBE2D2 UBE2D3 UBE2E1 UBE2I UBE2L3 UBE2L6 UBE2M UBE2N UBE2S UBXN1 UCP2 UPB1 UPF1 UQCC2 UQCC3 UQCRB UQCRC2 UQCRFS1 UQCRH UQCRQ USB1 UXT VARS1 VARS2 VASP VCP VDAC1 VDAC2 VDAC3 VIM VPS13A VPS37B WARS2 WAS WBP11 WDR1 WDR33 WDR74 WIPF1 WIZ WTAP XBP1 XK XPO5 XRCC4 XRCC5 XRCC6 YARS1 YARS2 YBX1 YLPM1 YPEL5 YTHDF2 YWHAB YWHAQ YWHAZ ZC3H15 ZC3H18 ZC3H4 ZC3HAV1 ZFAND6 ZFP36 ZFP36L1 ZFP36L2 ZMAT2 ZMYM3 ZNF207 ZNF280C ZNF331 ZNF706 ZNFX1 ZRANB2 ZWINT ZYX
